Gene lists read by software from the paper's tables and supplementary files (Rummagene). Names were converted to human gene symbols, whatever the organism studied; row order is not kept.

Genes (25): CCN1 ETNPPL TYK2 CD40 MSX2 REN APCS KRT7 CLDN16 SLC13A3 F3 FMO1 YARS1 CERS5 MMP8 GOT1 EGF MMP10 ITGB1 ARID2 HSP90AA1 SELE SAMD8 CTSB ETV7
Column: 13075_2019_Article_1836.nxml--Gene
Caption: affinity proteomics for the two SLE subgroups revealed significant differences in several proteins (Table **2**)  Affinity-based proteomics results comparing aPL+ SLE (n = 66) vs SSA/SSB+ SLE (n = 63) subgroup. The proteins with the lowest p values comparing the two suggested subgroups are shownITGB1SLC13A3CERS5MSX2F3HSP90AA1MMP8CTSBMMP10YARSSELEFMO1SAMD8ETNPPLARID2ETV7CD40KRT7TYK2RENAPCSCYR61CLDN16GOT1EGF

Paper: PMC6378708
